Source: Rummagene, which extracts columns of genes from supplementary tables. Genes are given as human symbols even where the study used another organism, and not in the table's order.

Genes (17): ROCK2 CNOT6 LTBP1 NOTCH1 JAG1 RAF1 DNAH11 NKX2-5 ARHGEF10 NFATC1 HAND2 SNX8 WWOX GALNT11 NUP188 PLXNA2 GATA4
Column: fcvm-03-00019.nxml--CNVs_limited_list
Caption: expression, and incomplete penetrance of CHDs in families. In the studies summarized in Table **1**  A summary of CNVs identified by CMA in non-syndromic CHDs reported in the literature4q34 deletionNKX2-5NOTCH11q21.1 deletionLTBP1(See note in last column)TBX1, CRKL1q21.2 deletion and duplicationASXL2, KIF3C, RAB10RAF1JAG11q21.1 duplicationPLXNA2SEMA3E, SEMA3DDNAH11SNX8GATA4, ANGPT2ARHGEF10HAND2SSBP2, TMEM167A, VCAN, EDIL3CNOT6GATA41q32.3 duplicationROCK2TGFBR2, RBMS3, GADL1TGFBR2, GADL1GALNT11NUP1883q21.3 duplicationWWOXNFATC1

Paper: PMC4905945
